Paper: PMC3294629
Source: Rummagene, which extracts columns of genes from supplementary tables. Genes are given as human symbols even where the study used another organism, and not in the table's order.

Column: 2045-7022-1-5.nxml--ARBK1
Genes (6): CD59, EFNB3, EPHA1, P2RY4, SSR4, TRPA1
